Paper: PMC4432600 (part 1 of 4)
Gene lists read by software from the paper's tables and supplementary files (Rummagene). Names were converted to human gene symbols, whatever the organism studied; row order is not kept.

Column: ncomms8000-s2.xls-Table_2-Unnamed_1
Caption: Supplementary DatasetSupplementary dataset tables
Genes (1286): ADCY7, AGBL2, RICTOR, DNAJC7, ABCF3, AGFG1, MIEF1, SMC3, ULK2, NT5E, TMEM41B, RIF1, KRAS, REXO1, SCN3A, TMF1, GFM1, NR3C1, SART3, ZMYM2, OSBPL10, ZNF267, DIS3, RAF1, TVP23B, CDCA7L, LCOR, MECP2, MTERF4, PPFIBP1, SLC16A13, SIPA1L3, MTF2, SYTL3, TENT4A, PABPC1L, AGAP2, PDS5B, DCTN5, RAC2, MINDY1, CARD8, GORASP1, YAE1, ALG5, MAP3K7, KDM2B, PRPF39, ZSCAN16, ZKSCAN5, S1PR1, TRAPPC10, PLEKHJ1, UBE2Q2, ZFAND4, NCS1, SLC52A2, FANCM, RAB18, ACSS1, PNPO, CD72, YIF1A, TMT1A, KCMF1, SPINT1, DENND11, APOBEC3D, CDYL2, LRRC40, WASHC5, ZNF254, TLK2, AK3, HIKESHI, UHRF2, CPED1, SOS2, ANXA4, DENND1B, HERC1, RTN1, GAB2, RNFT2, TDP2, CHD7, P2RX5, STAG2, DCTN6, FCRL2, ZFR, YME1L1, TIMM21, CDR2, APOBEC3F, DTX1, SEPSECS, RB1CC1, ADD2, COQ6, FLNB, GPATCH2L, PRPF4, NEK8, LOC124903372, XPR1, SLC12A9, VEZT, RIDA, MTRFR, DNASE1, CSTF2, RARS1, ZNF564, NR1D2, DCAF16, ZNF609, PAFAH2, SRPRA, ZKSCAN8, ZC3H7A, GRIPAP1, ZFYVE19, NUP155, C8orf76, SORD, TNRC6A, RSPH4A, UGDH, CDH23, CCNL2, GLOD4, CCDC43, C18orf21, ENOX2, PGM3, ALG9, NCOA5, PIK3R4, PEX13, GTF3C3, ADNP, ZNF292, ZNF35, ARHGAP21, KMT2E, ERMN, DYNLT1, LARS1, TTI2, MTRF1L, UQCC2, KIAA0232, SUMO4, UQCC1, ERCC3, CD1C, ABCA7, RLIM, ATP6V1E1, FCRL5, RRM1, SNX22, NDST2, RAB2B, HCFC2, MAP4K3, TYSND1, POLE3, CASP8, CDK12, RPP30, ERCC6, RSF1, DDI2, RRP8, NAA25, MCM6, ATPSCKMT, TSPAN2, SLC36A4, YY2, ALKBH1, BOD1L1, OSBPL8, LUC7L2, ZNF75A, RNF103, FYTTD1, FHIP2A, WDR91, NSUN3, NOL10, FASTKD3, ADGRG5, MACO1, NCR3LG1, GFM2, ABL1, SP3, CTR9, NUP50, FLI1, DPF3, GTSF1, RSPH3, TP53BP2, ITCH, MFSD6, BROX, ATAD5, MMADHC, RAB33A, TFDP2, KIF22, FAM91A1, LATS1, MPZL3, SEMA6B, AGMAT, SFXN1, MAST3, EFR3A, ANXA7, STYXL1, SEC24A, TTC7A, CLPB, SLC4A2, ZNF17, RALGPS2, MIA3, MFN2, MKLN1, NUP37, TPP2, FAM76B, ATAD2B, PANK3, OVGP1, IRAK2, GOLPH3L, FYRD1, TMEM128, UBR5, LRRC8B, BLNK, CCNYL1, NAXD, TUT4, RAPGEF1, KPNA1, FURIN, ARMC8, RBPJ, NKTR, THEM6, ZNF557, PPIG, HARS2, PIK3R2, PGAP1, UBR4, MARCHF6, SEC14L2, PRRC2C, MTR, ABCD3, RGS19, PPM1A, GGA2, TRIM33, TBK1, NAA16, WRN, FBXL3, PRICKLE3, SAMSN1, CCDC47, HIF1A, SNRNP40, USP8, AP1S1, METTL17, NSMCE1, ZSCAN12, TAB2, SLC23A2, ARPP19, RNF4, THOC6, GMFB, USP38, METTL16, GPRIN3, CASP3, AGGF1, ZNF227, ETAA1, SESN3, BCL11A, ZNF461, BRD1, CERS5, SIRPG, SEM1, RNF168, TBC1D23, ABCA1, SNX9, TMLHE, SGTB, SMARCAL1, POLD1, TGS1, ATOSA, DRC5, GPALPP1, KIFAP3, CDC23, ZNF430, HMBS, MRPS18A, CHIC2, TNKS2, NAA50, PECR, GABPB1, EXOG, G2E3, RAB8B, GPCPD1, BRWD1, SMIM15, TMEM107, PDE1B, CHD6, ZNF841, ARID5A, IFITM10, MMUT, GUF1, TEFM, SS18, SLU7, DHX29, ERLEC1, RNF25, FBXO11, USP24, ZFYVE27, SHISA5, RNF19A, HSPB1, ARL2, UFL1, ERCC2, RRN3, HMGCR, SLC17A5, HNRNPA1L2, UPP1, ZNF860, USP14, TMEM39A, PRKD3, SULT1B1, TRABD, ACBD5, BTN3A3, ZBTB43, SSBP3, PLOD3, ATG2B, RRM2B, PPP6C, U2AF1, RPS6KB1, BPGM, C3orf18, RFTN1, RMP64, PRPF40A, KLHL5, ZNRD2, CEP95, OCIAD2, DESI2, ABRAXAS2, AGO2, ZNF692, UBXN7, WDR89, BUB3, PIP5K1B, MAPKAPK5, ARL8B, LRRC37B, SLC27A4, YTHDC1, LAYN, CYBC1, STK38L, PPWD1, SPAG9, NLGN3, NKAP, WDR75, FCRLA, ZSCAN9, SRP54, PEX2, DDX1, FNIP1, RBAK, TRAPPC13, SLC9A8, INSIG1, DACT1, HBP1, OSGIN2, PHLPP1, ZNF383, MAPK8, MORF4L2, GHDC, UCP2, ATP13A3, MED26, DENND6A, STK36, TAF2, SARNP, ABCC5, LARGE2, FMO4, SPN, DCTN4, GRPEL2, UTP20, USP3, PJA2, CCNC, NOL8, PHF1, MARCHF7, KLF3, ALDOC, ARMC1, PDCD4, SRSF4, SPIN1, TM7SF3, ATAD1, IL2RG, PSMD1, POU2AF1, TRPC4AP, RBM26, SEC22C, C17orf75, DUSP11, PLEKHB1, DYNC1LI2, CLCN4, LPCAT4, RABGGTB, ATP2B1, CIITA, MED14, KYAT1, SLC38A10, ZNF875, IREB2, ZNF570, DHX36, RNASEH2A, FBXO34, AFF4, GLMN, SEC22A, KDM7A, MDM2, SYNJ1, COG3, FGD2, CAPN1, DHODH, RCSD1, SUPV3L1, KMT2C, UBQLN4, WDR33, ZDHHC6, STK17A, CEMIP2, PPP1R8, NUP133, TCP11L2, DLD, CCDC12, ASXL2, YJU2B, DMTF1, RAPGEF2, NOL11, CTSL, NRIP1, LMTK2, KLHL20, EIF2B2, TRIP4, STAU1, XPO4, CCDC30, MAP2K6, RGL2, RCHY1, CCT6B, SSH1, MARCHF5, RPRD1B, ZDHHC17, RIPK1, TMEM62, PEX3, NFE2L2, CNOT9, CPNE5, ZNF451, BIRC2, ASB7, ADAM9, FAM168B, FAM177A1, FBXO28, HIVEP1, ATP6V1H, FAR2, CCAR1, PAFAH1B1, CXorf65, HABP4, CDC123, TMEM161B, ZNF586, VCPIP1, TCAIM, NRF1, GNL3, ZNF350, FBH1, LIN52, MBTD1, GCSAM, VMA12, ZNF212, ZNF43, SNRNP200, POLD4, SELENOO, TLE4, YTHDC2, ATG14, FOXRED2, DISP1, TMTC3, EPHA4, SLC39A8, SKIL, ATG13, TYW5, FN3KRP, ANKRD28, MTMR9, SEC24B, MEX3C, ARFGEF2, USP16, SCO1, SNIP1, DENND4A, RAD9A, SMIM14, SFMBT2, GLCE, HEXD, DERL2, ZWILCH, RWDD2B, CXCL16, KDM5A, POU2F2, IPO13, CWF19L1, GATD1, METTL14, INTS14, PSMD5, GOSR1, RBL1, NUP58, ERCC5, CAND1, CLN6, MIER1, PSMD12, TOMM70, LPIN1, WDTC1, NUBP1, GALNT1, BCS1L, C5, ATP2A2, VPREB3, ZNF24, TCP1, MARCHF1, PAQR8, MEGF9, PLD4, FAM177B, ZNF484, MAFG, AP1G1, SLC25A26, APPL2, ZFP64, GNA12, MEST, PBX4, SC5D, CEACAM1, FBXO30, ARID4B, NUP54, TNPO1, TBC1D24, ARID2, SENP1, GMEB2, SLC68A1, ZNF3, ZNF655, PBLD, FANCE, NSRP1, ZCCHC17, IP6K1, CNOT2, MRPL24, ELF2, MIGA1, ZNF615, EXOSC5, SHLD1, API5, CAT, FBXO42, NEDD1, ADAM28, VAPB, SMOX, RAB12, SPPL2A, NIBAN3, THOC1, INTS7, CTNNB1, CCDC186, ORC5, XPC, CHCHD3, PDE8A, EAF2, OAS1, BRAF, THUMPD3, DHX30, COA5, IWS1, ADH5, KPNA5, BPNT2, VKORC1L1, SRSF11, ANAPC16, KAT6A, C5orf22, SARAF, PIK3C2A, LSM6, CEP41, NPHP3, UBXN4, SRP68, AAAS, NUCKS1, THRAP3, RSPRY1, ZUP1, PPFIBP2, NUP153, ZNF136, ZNF654, RYBP, FRS2, EIF3J, ST3GAL5, PPP2R2A, BRI3BP, TRAF3, ZEB1, USP30, ICE1, LY9, GET4, ODF2, GOLGA4, SAAL1, RNF185, GINM1, PARL, RORA, SREK1IP1, LEMD2, YAF2, ZFP91, MRPL3, ITGAV, NDUFAF5, ANGEL2, MAGOHB, CSE1L, SLC16A6, ECHS1, CORO2B, VIRMA, GAPVD1, ABI1, WTAP, ESF1, CTDP1, TGFBR2, RNF216, MED13L, AP3M2, AHCYL2, USP19, HECTD1, TSG101, HSPA13, SUPT5H, DGKG, MIER3, WAC, MPV17, DKC1, PIP4P1, INO80D, C1orf162, CDK2AP2, CRY1, USP7, SEC23A, TSPAN31, INTS3, ARL14EP, IST1, ZNF273, DGLUCY, CDS2, ABCB1, PRMT9, DDX6, SCML1, CWC22, TENT2, VPS33B, TTLL1, JAML, ATP8B2, ZC3HC1, NCAPD2, PDIK1L, WDR46, NUP107, ZNF827, CCNJ, AREL1, FAF2, PLEKHM2, GORAB, RAB3GAP1, PPIL4, ANKRD11, TMEM230, NADK2, KLHL12, OPA1, TM9SF3, SLC25A16, BTBD1, KCTD20, TAB3, CDC42SE2, MYSM1, BLTP3B, GALNT11, KLHL2, LANCL1, ARRDC2, SCLY, ADSS2, ATG2A, HBS1L, CHD2, LIMA1, PSMD11, PPP3R1, MAPK8IP3, ZNF776, CD19, SUCLA2, ZNF699, ZNF507, CD2AP, PTPN7, PRIM1, MTMR6, TAF1D, PHIP, RAB11FIP2, ACSL4, VRK1, ADNP2, UNC45A, PLRG1, ZNF791, RALA, CHEK1, CUL2, GPR137B, EFNA4, CLPX, ZNF160, CDC37L1, TTF1, PIK3R1, COPB1, FBXO8, ZNF107, ZNF274, YARS1, CSNK2A2, ZNF567, TAX1BP1, HAUS6, TSR1, BRAP, SLC15A2, AHCTF1, ACOT13, ADCK1, NAPSA, CREM, RABL3, DYNC1H1, PLPP6, ZNFX1, RHOB, ZNF551, TNKS, SMAD4, PPP1R16B, PXMP2, DPAGT1, SAR1B, NUP85, SERINC1, SNW1, DNHD1, PPP1CB, ESYT1, TCL1A, KIN, TDG, CLTA, CD22, RREB1, YES1, SELL, PHC3, BIRC3, RBM5, ZNF800, MED6, RGS14, ZC3H8, DHRS3, IFNGR1, SETD7, CCAR2, KLHL24, RHOBTB2, GRK5, UBA6, UBE2B, CSNK1D, ZDHHC16, RAB4B, NSUN2, SLF1, CIB1, CDC40, ATP2B4, PIK3IP1, FCRL1, HSPA9, CACUL1, ARCN1, USP47, SLC27A3, SNRNP48, THUMPD2, PHF12, PMM2, COQ8B, CASZ1, ERVK3-1, ADAM17, AGPAT1, MFAP1, DCUN1D5, DHX35, ELMOD2, EEIG2, ZBTB6, TMEM161A, RNF34, KCTD5, RPUSD3, NAA30, DYNLL1, QTRT2, EPC2, DCAF1, TANK, TRIM13, WDR20, RNASEH2C, DNAJB14, IER2, ADARB1, STAM, ATF7, RBM33, HEATR1, ZBTB24, MED23, ZNF821, ZNF79, RAB21, RYK, SUPT6H, ACBD3, C14orf93, PROSER1, MAPKAPK2, GPBP1, SLC35B1, ABHD17B, DDX50, KDM5B, SLA, KCTD10, FAR1, ZIK1, BTAF1, ATF6B, VPS26A, MFAP3, SEC61A2, KLHDC2, PASK, HGD, ATP8A1, SLC49A4, NHSL2, GPR107, OGG1, MAP3K12, ZNF264, DYRK1A, KLF8, OGDH, ZNHIT6, FKBP4, PDE4D, LRFN3, ZNF624, ZRANB1, OGA, PCYT1A, ASTE1, IPPK, SCARB1, CYB561A3, METRNL, FERRY3, LHFPL2, EIF2B5, GPATCH8, SIGLEC6, CLIP4, USP5, ZNF211, PHLDB3, WARS2, XAB2, SCFD1, AQR, RANBP2, STAT4, HDHD2, PDLIM2, PIK3CA, DPYSL2, SMURF1, MINDY3, AP3M1, COMMD2, CD109, CLASP2, PAIP2B, RASSF4, PDXDC1, UBE4A, RBM45, HPS4, FNBP4, POLR2B, ZNF189, EPAS1, TRMT11, BTBD9, BTBD10, PHF3, NUP205, MFSD8, SMAD7, HVCN1, CHD8, CEP89, SH2D1A, CUL5, TMEM218, USP9X, SLC35A3, MTCH1, USP12, ZNF226, ANKRD55, MRPL39, WDR26, PCM1, KPNA6, BCOR, CYB5A, RTTN, RO60, ARIH1, RANGAP1, PPP1R14A, EML4, ATP11B, PDE3B, METTL22, PPM1B, CR2, SLC33A2, FBXO38, REL, GPR132, PHYKPL, KANSL3, DDHD1, CDK5, SEL1L, SETD2, FNIP2, INSIG2, MCM9, CD27, PSME4, NDUFAF7, PRPSAP1, RANBP3, PKN2, PCDH9, ZNF432, MTX3, MRPL48, TRIM23, CNOT6L, SLC25A11, FAM169A, MTCL2, SPOCK2, HMGXB4, NEMF, NDUFA2, ARID4A, MAP3K2, TOGARAM1, UBE3A, EP300, SMIM12, VCF1, POLR3F, GFPT1, LONRF1, B3GLCT, ZFAND6, TRPS1, BAZ2A, NQO1, JARID2, EMC2, PNOC, SMCHD1, ZBTB39, HSDL2, PTBP2, ZCCHC4, HDHD5, KCTD18, DSE, CENATAC, TCERG1, ZNF426, TLR5, TOPBP1, CYTIP, TTLL11, ERO1B, NUP98, NIPBL, ACVR1B, ETFDH, PLPP3, FBXO3, GCC2, CEP120, AGPAT5, SCAF11, RTCA, QRICH1, CYLD, MED4, RFC5, TRPM7, SNRK, FCGR2B, SIGMAR1, PPP2R5B, ZNF510, PAN3, LRRC39, ARL1, PYROXD2, CCDC93, GSPT1, DPP8, DBR1, SFSWAP, CEP295, PLEKHO1, CUL3, MTERF1, GAPT, SUPT16H, ZNF326, TDP1, PGGT1B, RINT1, GPR75, ZBTB49, ANXA6, COPA, THBS1, ZNF649, CRIP3, RIPOR2, GRAMD2B, EXOSC3, RUVBL2, MORC3, TMEM182, PHF10, RIOK3, PARP10, YIPF5, SKAP2, IFT27, SHPRH, RBM27, GNPDA2, PDE6D, CDK17, CLTC, HDAC9, SAR1A, ATP6V0E2, SLC9A6, ANKRD12, SNX4, CTDSPL2, WAPL, MYO1B, EPG5, FCRL3, SLC7A11, TTC21B, NCDN, SDC2, TMEM181, ZNF549, GOLGB1, SLAMF6, RIOK2, DHX15, CALML4, TIMELESS, CRNKL1, NAA35, TCF3, CRELD1, CHD1, NKAPD1, GFI1, SIN3A, WAS, TSPYL2, TASOR2, COX4I1, ZNF627, ANKRD13C, OBI1, GMPPA, ZZEF1, ZBTB26, SCAF8, IMPDH2, MED13, ABTB3, RAB5A, NFKB2, ATL3, NR2C1, LMBR1, BTN3A2, GYS1, FIG4, FLOT2, KDM3A, CSNK1G3, TBC1D15, STAT6, SETD1B, TSTD2, RARS2, ZSCAN26, R3HCC1L, CAPN7, AMBRA1, PIGB, MBTPS2, DSTYK, WASL, ARHGEF7, YPEL2, SPIRE1, MTRES1, CDK5RAP1

Column: ncomms8000-s2.xls-Table_2-Unnamed_2
Caption: Supplementary DatasetSupplementary dataset tables
Genes (1285): TANK, LIN52, PIK3R4, ABCC5, SPIRE1, YAF2, CEP295, YME1L1, GLOD4, DCTN5, FAM168B, RPRD1B, CEP120, COX4I1, TM9SF3, BOD1L1, MED6, DYNLL1, NUP50, CDC37L1, CDCA7L, NUP153, TSPAN2, SENP1, DSE, RHOBTB2, VIRMA, TNKS2, ACACA, ZCCHC17, ELMOD2, CCNC, STAU1, SKAP2, GAB2, PECR, B3GLCT, AQR, ARID4B, AGFG1, NDST2, SLC49A4, RICTOR, CCNJ, LMBR1, FKBP4, SPN, SMURF1, NHSL2, DERL2, IKBKE, MTCL2, GORAB, DYNC1LI2, NUP133, ESF1, CHD6, ZNF654, ZDHHC17, KPNA6, RABL3, LRRC40, KCMF1, CREM, MORC3, PLRG1, SIRPG, PABPC1L, IFNGR1, ZNF570, YTHDC1, SHPRH, METRNL, GORASP1, ARCN1, GOLGB1, PLD4, WDTC1, ADCY7, IMPDH2, CSNK2A2, SPPL2A, CCDC12, ETFDH, IFT27, IFITM10, SLC27A4, ZKSCAN8, ACSS1, OGA, GRAMD2B, ATP13A3, SUPT5H, CACUL1, NAXD, GPATCH2L, ARHGEF7, ADAM17, KDM5B, SCN3A, CLN6, S1PR1, CRIP3, ZNF136, PHYKPL, PSMD11, DESI2, ZNF841, ZNF551, ANXA6, ARID5A, NAA25, MTF2, BRAP, ATP6V1H, SRSF11, TMEM39A, TMEM62, HERC1, ADCK1, COA5, SNX22, PMM2, KLHL24, RAB8B, UBQLN4, UBE2B, MAPK8IP3, RCHY1, PANK3, RNF19A, ZNF624, CLPB, WDR75, TASOR2, BRWD1, GUF1, ABCF3, ERMN, ARMC1, SYNJ1, APOBEC3F, RIOK3, UGDH, IPPK, SLC4A2, TOMM70, USP5, LUC7L2, KDM3A, NOL8, DIS3, GFI1, PHLDB3, ATL3, USP9X, TRAPPC10, COPA, AMBRA1, UQCC2, RGS19, MRPS18A, KPNA5, SLC52A2, MTRF1L, USP3, ATF7, FBXO8, ZFP91, ZFYVE27, NIBAN3, HIVEP1, ZNF827, SEMA6B, SART3, MPV17, LRRC37B, DTX1, GPR132, INO80D, PRMT9, SLC9A6, CEACAM1, DHX35, ARL8B, PASK, ERCC2, CRELD1, RSPRY1, SKIL, LATS1, UBA6, PHF10, MBTD1, SNRNP48, SNX4, SUMO4, EEIG2, DYRK1A, SNX9, NKTR, STK36, ZNF692, LIN37, USP8, THUMPD3, CLTC, PTPN7, GFPT1, SHISA5, DLD, YJU2B, ATAD2B, TMEM107, GNA12, GINM1, PDCD4, EXOSC5, KLHL2, OGDH, MAP4K3, RPP30, OSGIN2, MAPKAPK5, FYRD1, PIP4K2B, ZEB1, CCNYL1, LHFPL2, KDM7A, PLPP6, PPFIBP1, CDS2, CAPN7, THBS1, EIF2B2, NSUN3, STAG2, ACBD5, ADARB1, INTS7, TRABD, ZFAND6, DPP8, TMEM230, RNF168, GFM2, PRICKLE3, EPHA4, CLTA, CLCN4, NCOA5, VRK1, SPINT1, ALG5, FCRL2, PROSER1, GPCPD1, UBE4A, ZNF3, ZCCHC4, MAST3, UTP20, ERCC6, PHF12, USP19, KRAS, ARID4A, RBM5, IST1, DDI2, BPNT2, STAT4, THOC6, BRAF, AP3M1, P2RX5, ZMYM2, CAT, KCTD5, GSPT1, HMBS, FNIP2, BCS1L, UCP2, RBM45, PARL, WDR91, DHX15, KIN, CTR9, POU2F2, CPED1, TMTC3, PGAP1, UPP1, NUP155, BPGM, ZBTB39, ZSCAN9, CCT6B, DPAGT1, RHOB, NKAPD1, NSRP1, FAM169A, SCFD1, NUCKS1, SLC36A4, ATP6V1E1, SLU7, ACBD3, FNIP1, INTS3, MAPK8, MBTPS2, NDUFA2, TIMM21, PAIP2B, SLC23A2, DHX36, UQCC1, ADH5, CDK2AP2, CTSL, RAB33A, MCM6, NUP85, CASP3, KDM5A, PPP1R8, THUMPD2, AHCYL2, RINT1, ANKRD11, KLHDC2, SYTL3, NAA50, ZFAND4, ZNF549, BTAF1, PYROXD2, LMTK2, MAFG, CLASP2, COMMD2, SCARB1, HDHD2, USP12, SLC33A2, CWF19L1, POLR2B, MAP3K2, MFAP3, ACOT13, ABCD3, MEX3C, PTBP2, RFC5, GET4, TLR5, ZNF649, FIG4, ZNF274, DPYSL2, ITGAV, RNFT2, TPP2, RAB3GAP1, HABP4, C3orf18, DGLUCY, CHD7, RABGGTB, WDR26, ZNF564, ARHGAP21, TTC21B, SFSWAP, FLOT2, ADSS2, WRN, ZSCAN12, ADNP2, SEC22C, SSBP3, MFSD6, SLC35A3, INSIG1, MED26, CUL2, RUVBL2, FAM76B, FBXO38, BAZ2A, TAB3, AGMAT, POLD1, SPOCK2, CD109, PIK3R2, RTCA, TRIM13, MAP3K7, RIOK2, PPM1B, GMFB, USP38, ZDHHC16, RAB2B, CIITA, FURIN, ST3GAL5, ERO1B, WTAP, AK3, DBR1, CLIP4, MMADHC, PPP2R2A, FAM177B, EML4, RASSF4, PHF3, PAN3, CHD8, DENND1B, SLC68A1, ETAA1, LCOR, GOLPH3L, U2AF1, CDC40, SIGMAR1, MAPKAPK2, WDR46, USP14, AGO2, PDE6D, ATG2B, KPNA1, ZNF24, ATG14, ZNF211, MTRFR, DPF3, OCIAD2, SIN3A, ZC3HC1, GFM1, SLC39A8, DHX30, FBH1, RSF1, PEX3, PJA2, MIEF1, EFNA4, PEX2, PPP6C, REL, TBC1D24, CSTF2, PRRC2C, QTRT2, SLC15A2, KIAA0232, MINDY1, CCDC43, SS18, GTSF1, SCO1, ACSL4, MECP2, ZNF160, TRPC4AP, ATG2A, METTL17, CENATAC, CCDC186, TP53BP2, ZC3H8, PHF1, FAR1, ZNF821, IP6K1, FBXO11, PDE8A, TMEM182, C8orf76, ABTB3, CUL5, KLHL20, FBXO42, TAF2, STK17A, R3HCC1L, ABL1, PSME4, INSIG2, ODF2, PDXDC1, SNRNP200, RARS2, AGPAT5, ZNF212, EP300, SMCHD1, TUBGCP5, POLD4, WASL, IL2RG, RWDD2B, DGKG, NDUFAF7, NRF1, GCC2, SLC25A11, RNF4, ZNF484, ASTE1, HNRNPA1L2, ARIH1, ADGRG5, MKLN1, RAB11FIP2, ZNHIT6, CR2, ALG9, ZRANB1, ZNFX1, DHODH, SAMSN1, ATP11B, DUSP11, PPP1R16B, ARMC8, MTMR6, YES1, SLC25A16, MTR, STAT6, CD27, BLNK, ANAPC16, SLC16A13, ENOX2, ZNF510, CDK5RAP1, ABI1, MPZL3, VPREB3, SGTB, METTL14, SUCLA2, STYXL1, GPR137B, TOPBP1, ZNF226, CASP8, TM7SF3, TMEM181, YTHDC2, KAT6A, DENND6A, PNOC, RNASEH2A, LARGE2, LRFN3, ZNF430, ERCC3, TAB2, YIPF5, SRSF4, TAX1BP1, PPP1R14A, ZFP64, RCSD1, CYTIP, GOSR1, SIGLEC6, SPAG9, PPWD1, TRIM33, C5, BTBD10, CSNK1G3, ZNF567, FERRY3, LEMD2, GLMN, TMEM128, WAS, CDH23, HEATR1, ANGEL2, SORD, GPATCH8, HBP1, PKN2, EXOG, FAM177A1, CYB561A3, GALNT11, CCDC93, TCF3, TMEM218, UNC45A, CHCHD3, TLE4, CDK17, AGPAT1, DCAF1, SNRNP40, GAPVD1, DISP1, PDE1B, ATAD5, ABCA1, PSMD5, MIER1, ANKRD12, TTLL11, RPUSD3, ZNF655, TSPYL2, CIB1, ERLEC1, RNF185, SEC24B, SC5D, TSR1, TVP23B, ZNF875, HDAC9, ZNF326, AFF4, RAC2, CYBC1, PHC3, INTS14, NOL10, TAF1D, TLK2, SELL, SLC17A5, FBXO34, ZNF615, MRPL3, PARP10, CDC23, TRPS1, SCLY, PNPO, SLF1, RBM26, PIK3IP1, CHD2, PIGB, GPALPP1, ZNF586, GALNT1, ICE1, ZNF699, PSMD12, SCAF11, POLE3, TMEM161B, SLC38A10, NDUFAF5, CSNK1D, RARS1, ZNF800, RLIM, PPM1A, IREB2, SAR1B, CEP95, DCTN4, HSDL2, TCL1A, PEX13, DYNC1H1, FLNB, ALKBH1, FRS2, SMIM14, THOC1, FBXL3, CDC42SE2, HMGXB4, CWC22, MORF4L2, CHEK1, PIK3R1, ZFYVE19, PRIM1, ZNF461, DDX52, ARFGEF2, CALML4, SUPT6H, PIK3CA, MIGA1, BTN3A3, AREL1, VCF1, EMC2, RB1CC1, UBXN7, DDX50, SDC2, ATP2A2, NIPBL, FOXRED2, SLAMF6, GPR107, ALDOC, SMIM15, SIPA1L3, SPIN1, MTMR9, COQ6, TTF1, HIF1A, DHX29, AAAS, YPEL2, NUP37, BIRC3, USP47, PRPF39, UBE3A, TMEM161A, ZNF75A, DDX1, MFAP1, ZNF107, MED4, BTN3A2, ATF6B, SMIM12, RBM27, RBAK, FCRL3, MEST, VAPB, PHIP, GGA2, WARS2, MDM2, KLHL5, AGBL2, CDK5, HSPB1, DRC5, HMGCR, PDE4D, IER2, YARS1, ATP8A1, OPA1, TCAIM, SUPT16H, PDLIM2, MAP3K12, MAP2K6, UBE2Q2, NR3C1, GMPPA, RNF34, LANCL1, TENT4A, SSH1, USP16, PPP1CB, RAF1, FBXO30, G2E3, FLI1, PIK3C2A, CDC123, SLC16A6, SCAF8, DENND4A, C5orf22, XPR1, TNKS, TSG101, NKAP, ZNF627, ZNF35, FHIP2A, ZNF17, RALA, TYW5, GNPDA2, PDE3B, UHRF2, RRM1, ANKRD55, RAB18, RNF115, RNASEH2C, VMA12, LSM6, API5, TCERG1, RSPH3, ZFR, SMAD4, OSBPL8, YY2, KLF8, ASB7, NR1D2, COPB1, RNF103, TDG, CPNE5, MTERF4, CAPN1, HPS4, SEPSECS, MEGF9, CHD1, SEC24A, TNPO1, DYNLT1, XAB2, SMARCAL1, PPP3R1, YIF1A, WDR89, HNRNPU, UFL1, MFSD8, CD1C, KCTD10, SH2D1A, TTLL1, MMUT, TEFM, REXO1, RIPK1, PPIL4, MTCH1, RORA, SLC12A9, ZNF267, TCP11L2, ZNF189, JARID2, KDM2B, APOBEC3D, ELF2, HSPA13, RIPOR2, XPO4, SCML1, MRPL48, TTI2, KLHL12, PHLPP1, RRN3, VKORC1L1, PRKD3, WASHC5, RANBP3, NOL11, RGL2, EPAS1, COQ8B, CD72, FN3KRP, NR2C1, TOGARAM1, NFKB2, TBC1D15, LPIN1, ZSCAN16, KLF3, NCAPD2, KANSL3, IWS1, ZNF79, DACT1, ZUP1, SEC22A, CNOT2, CTDSPL2, STAM, CYB5A, NUP58, CERS5, FANCE, ANXA4, KCTD20, NPHP3, SEC61A2, NADK2, RRM2B, CHIC2, TTC7A, FASTKD3, ATP8B2, RYK, USP7, SULT1B1, ATP6V0E2, RALGPS2, TGS1, IPO13, KIFAP3, CNOT6L, PLEKHJ1, BCL11A, XPC, RIDA, C18orf21, SETD7, ZKSCAN5, ANKRD28, KIF22, UBR5, ABCA7, MED13, AGAP2, TMLHE, SNRK, MYO1B, METTL16, TRAF3, NAA35, EPG5, TENT2, THEM6, SEL1L, SNIP1, ADAM28, CDR2, SOS2, HARS2, ABHD17B, ZNF507, SLC9A8, MED14, ULK2, PLOD3, MACO1, PPFIBP2, FCRL1, EIF3J, BROX, LPCAT4, TCP1, PCM1, RAB12, EFR3A, KMT2C, NCS1, QRICH1, ZNF451, RREB1, DMTF1, DSTYK, FBXO3, ZNF292, FAF2, ZDHHC6, ACVR1B, POU2AF1, GOLGA4, CTNNB1, HGD, GNL3, GMEB2, NSMCE1, KYAT1, CRY1, AP3M2, ZNF254, MED13L, SARNP, FAM91A1, ECHS1, DNAJB14, SREK1IP1, ZZEF1, TRIM23, RTTN, HECTD1, FBXO28, SMC3, BRI3BP, WDR33, CARD8, ZNF791, ANXA7, NSUN2, PAFAH1B1, SRP68, UBXN4, PSMD1, SLC25A26, LONRF1, ATG13, GPRIN3, SPIB, FMO4, DNASE1, FCRL5, CEP89, NEMF, WDR20, FGD2, RBM33, RBL1, FCGR2B, TRMT11, VPS33B, ZNF227, AHCTF1, CCAR2, PLEKHB1, MAGOHB, LY9, PAFAH2, AP1S1, ZC3H7A, ZNF426, ABCB1, DNHD1, ARRDC2, ZNF432, VCPIP1, CTDP1, USP24, CXorf65, SEC14L2, PLPP3, RMP64, ZNF383, EIF2B5, EXOSC3, ANKRD13C, DDX6, SP3, SAR1A, ATP2B1, CCAR1, ABRAXAS2, TRIP4, C14orf93, ZNF264, SETD2, ARL14EP, LARS1, METTL22, MED23, DCUN1D5, MTRES1, MRPL24, FANCM, RFTN1, CEMIP2, GRK5, TDP2, ARPP19, USP30, ZNF557, NRIP1, MTERF1, ZBTB43, GHDC, MFN2, NT5E, ADAM9, IRAK2, HVCN1, PAQR8, RO60, NEDD1, RANBP2, GLCE, JAML, RBPJ, RAPGEF1, SERINC1, PLEKHO1, PRPF40A, TMEM41B, PLEKHM2, FCRLA, NAA16, TRAPPC13, SRPRA, DENND11, TIMELESS, ZBTB49, NCDN, FYTTD1, SARAF, ADNP, RSPH4A, TBK1, VEZT, RNF25, MCM9, ATOSA, SETD1B, MINDY3, CCDC47, PDS5B, RYBP, ORC5, PPIG, ZBTB26, OSBPL10, FAR2, PPP2R5B, RANGAP1, PDIK1L, VPS26A, DCAF16, NEK8, GATD1, DDHD1, SFMBT2, EPC2, ATAD1, GABPB1, GTF3C3, GPBP1, CYLD, NUP205, PIP5K1B, SUPV3L1, NAA30, ZNF609, ATP2B4, TRPM7, LAYN, GRPEL2, BCOR, SFXN1, SESN3, YAE1, ADD2, SMOX, SLC27A3, CCNL2, PBX4, ZNF350, RTN1, ITCH, CLPX, PIP4P1, ZWILCH, ASXL2, PGM3, BIRC2, ZNF776, AGGF1, NUP107, LRRC39, SLC35B1, PBLD, TGFBR2, SLC7A11, WAPL, TNRC6A, CXCL16, RPS6KB1, HAUS6, PGGT1B, OVGP1, ZBTB24, RNF216, BUB3, DKC1, POLR3F, GPR75, RRP8, BTBD9, BRD1, C17orf75, UBR4, ATPSCKMT, THRAP3, MIA3, ZNF43, ARID2, CD19, KCTD18, SLA, RAD9A, TUT4, KMT2E, RGS14, ZIK1, CORO2B, SRP54, RAPGEF2, TYSND1, TBC1D23, CDK12, NFE2L2, SHLD1, RIF1, ZNF273, ZBTB6, LRRC8B, BTBD1, NUP98, OBI1, NLGN3, STK38L, MIER3, TSTD2, PRPSAP1, TMF1, SEC23A, FNBP4, GYS1, WAC, NAPSA, DNAJC7, RAB5A, ERCC5, ARL2, TSPAN31, NUBP1, RAB4B, CCDC30, HSPA9, GRIPAP1, CASZ1, ESYT1, SAAL1, HBS1L, CAND1, SNW1, CSE1L, COG3, NQO1, OGG1, TMT1A, CUL3, ARL1, PRPF4, TFDP2, SMAD7, GCSAM, TDP1, C1orf162, OAS1, BLTP3B, DHRS3, ZNF860, MRPL39, CEP41, HCFC2, RAB21, DCTN6, ZNRD2, MYSM1, GAPT, CRNKL1, LIMA1, NUP54, CD2AP, HDHD5, PCYT1A, PCDH9, EAF2, PXMP2, HIKESHI, CD22, MTX3, APPL2, CNOT9, CDYL2, HEXD, AP1G1
